Paper: PMC6913009
Gene lists read by software from the paper's tables and supplementary files (Rummagene). Names were converted to human gene symbols, whatever the organism studied; row order is not kept.

Column: 13059_2019_1897_MOESM4_ESM.xlsx-Sheet1-gene_symbol; 13059_2019_1897_MOESM3_ESM.xlsx-Gene_and_sequencing_information-Gene
Caption: and a library covering three drug targets (Additional file 1: Figure S3, Additional file **4**)  Additional file 4: Table S3. sgRNA sequences used for PASTMUS
Genes (6): ANTXR1, HBEGF, CSPG4, PSMB5, PLK1, HPRT1
